Paper: PMC6755589
Source: Rummagene, which extracts columns of genes from supplementary tables. Genes are given as human symbols even where the study used another organism, and not in the table's order.

Column: 13321_2018_Article_311.nxml--Dataset
Caption: According to the AUCs values (Table **4**)  Average areas under ROC curves1-NNBRD2BRD3BRD4CREBBPDNMT1EHMT2EP300HDAC10HDAC11HDAC1HDAC2HDAC3HDAC4HDAC5HDAC6HDAC7HDAC8HDAC9KAT2BKDM1AKDM4CL3MBTL1L3MBTL3MAP3K7MGEA5NCOA1NCOA3PRMT1Average
Genes (28): BRD3 HDAC2 HDAC7 HDAC8 BRD4 KDM4C L3MBTL1 HDAC1 PRMT1 NCOA1 KAT2B HDAC3 OGA HDAC9 EHMT2 EP300 HDAC10 CREBBP MAP3K7 HDAC4 NCOA3 L3MBTL3 HDAC6 BRD2 HDAC5 KDM1A DNMT1 HDAC11
